Paper: PMC12359252
Gene lists read by software from the paper's tables and supplementary files (Rummagene). Names were converted to human gene symbols, whatever the organism studied; row order is not kept.

Column: mmc2.pdf-0-ABCA12
Genes (21): ABL1, ABL2, ACTR5, AMER1, ANK3, ANKRD26, APP, ARID1B, ASXL1, ASXL2, ATG2B, ATM, ATRX, BCL2, BCL6, BCOR, BCORL1, BIRC3, BRAF, CALR, CARD11

Column: mmc2.pdf-0-CBL
Genes (21): CCND1, CCND2, CD101, CDKN2A, CEBPA, CHD1, COL12A1, CREBBP, CROCC, CSF1R, CSF3R, CSMD1, CTCF, CUX1, CXCL12, CXCR4, DDX11, DDX18, DDX41, DIS3, IL3RA

Column: mmc2.pdf-0-DNM2
Genes (21): BRINP3, DNMT1, DNMT3A, DOCK2, DOT1L, EBF1, EED, EGFR, EP300, EPPK1, ETNK1, ETV6, EZH2, FAT1, FBXW7, FLT3, GATA1, GATA2, GNAS, GSKIP, TENT5C

Column: mmc2.pdf-0-GSTM1
Genes (21): HDAC7, HMGA2, HMGB1, HOOK3, HRAS, IDH1, IDH2, IKZF1, IL7R, ITGB1, JAK1, JAK2, JAK3, KDM2A, KDM2B, KDM5A, KDM6A, KIT, KRAS, MAP2K1, MDM2

Column: mmc2.pdf-0-MECOM
Genes (20): KMT2A, KMT2C, KMT2E, MET, MLH1, MMD2, MN1, MPL, MUC16, MYC, MYD88, MYH11, NCOR1, NCOR2, NF1, NFKB2, NOTCH1, NOTCH2, NPM1, NRAS

Column: mmc2.pdf-0-Nrf2
Genes (21): NTRK2, NUP98, PBRM1, PDGFRA, PDGFRB, PHF6, PICALM, PIGA, PIK3CA, PML, PPM1D, PRMT5, PRPF40B, PTEN, PTPN11, PTPRT, RAD21, RARA, RB1, RELN, SPI1

Column: mmc2.pdf-0-RHOA
Genes (21): ROBO1, ROBO2, RUNX1, RUNX2, SAMD9, SAMD9L, SETBP1, SF1, SF3A1, SF3B1, SH2B3, SMARCA2, SMC1A, SMC3, SMN1, SOCS1, SOX4, SRP72, SRSF2, STAG1, STAG2

Column: mmc2.pdf-0-SETD2
Genes (16): HAVCR2, STAT3, SUZ12, TERT, TET1, TET2, TIMP3, TP53, TTN, TYK2, U2AF1, U2AF2, VWF, WAC, WT1, ZRSR2
